Paper: PMC5734456
Source: Rummagene, which extracts columns of genes from supplementary tables. Genes are given as human symbols even where the study used another organism, and not in the table's order.

Column: uomf_november_1.xlsx-Sheet1-Circadian_genes
Caption: Supplementary material
Genes (13): BMAL1 CLOCK CRY1 CRY2 CSNK1D CSNK1E NPAS2 NR1D1 PER1 PER2 PER3 RORA SIRT1

Column: uomf_november_1.xlsx-Sheet1-CCGs
Caption: Supplementary material
Genes (30): CCNA1 CDK1 CDKN1A CTNNB1 ESRRA ESRRB ESRRG FOS FOSL1 FOXO1 GADD45A HMGCR JUN JUNB KITLG LEF1 MDM2 NR1H3 PARP1 PDGFRA PPARA PPARD PPARG PPARGC1A SLC2A2 SREBF1 TCF3 TP53 VEGFA WEE1

Column: uomf_november_1.xlsx-Sheet1-Oncogenes
Caption: Supplementary material
Genes (26): ABL1 AKT1 AURKA BAX BCL6 BRAF CCND1 CCNE1 CDK2 CDK4 FAS FOXO1 GLI1 HOXA1 KMT2A KRAS MECOM MITF MYC NRAS RARA RTKN SMO SOX2 TAL1 WNT1

Column: uomf_november_1.xlsx-Sheet1-TSGs
Caption: Supplementary material
Genes (49): APC ATM ATR AXIN1 BCL2 BLM BRCA1 CDC73 CDH1 CDKN1C CDKN2A CDKN2B CHEK1 CHEK2 CTNNA1 ERCC2 EXT1 EXT2 FANCA FH GPC3 HIPK2 INPP4B ITGA1 MEN1 MSH2 MUTYH NF1 NF2 PIK3CA PRKDC PTCH1 PTEN RB1 RECQL4 SDHB SMAD2 SMAD3 SMAD4 STK11 TGFBR2 TSC1 TSC2 VHL WNT5A WRN WT1 XPA XPC
